Paper: PMC8097044
Gene lists read by software from the paper's tables and supplementary files (Rummagene). Names were converted to human gene symbols, whatever the organism studied; row order is not kept.

Column: fimmu-12-609762.nxml--Specific_antigens_for_engineered_receptors
Caption: (HER2) are the most commonly focused antigen targets in CAR-T therapy to solid malignancies (**Table 1**)  Engineering strategies for effector chimeric antigen receptor-T (CAR)-T cellCD19CD22CD123MesothelinEGFR/EGFRvIIIHER2CD133CD90EpCAMALDHPSCA
Genes (7): ERBB2 CD22 PSCA IL3RA PROM1 CD19 THY1

Column: fimmu-12-609762.nxml--Targeted_genes
Genes (7): IL2 IL18 KLRK1 PSCA ERBB2 IL15 CD19
